Gene lists read by software from the paper's tables and supplementary files (Rummagene). Names were converted to human gene symbols, whatever the organism studied; row order is not kept.

Genes (20): SLTM, PTDSS1, KIAA1191, RPL9, RRAGA, RPS13, CIAO2A, CTR9, RPS4X, TG, WASHC5, COXFA4, MRPS35, UNC50, RPL39, TOMM6, RPL41, DUSP11, ACTG1, RPL27
Column: main.nxml--Gene_name
Caption: deviation (SD), the highest expression values and a high number of data points (n=40) (**Table 5**)  List of the first 20 (out of 414) predicted housekeeping genes for the histologically normal thyroid adjacent to papillary thyroid carcinoma transcriptome mapRPL41RPL39RPL9TGACTG1RPL27TOMM6WASHC5RRAGANDUFA4PTDSS1RPS13KIAA1191CTR9DUSP11RPS4XSLTMMRPS35UNC50FAM96A

Paper: PMC6479735
